Gene lists read by software from the paper's tables and supplementary files (Rummagene). Names were converted to human gene symbols, whatever the organism studied; row order is not kept.

Genes (1578): ABCA6 ABHD3 ABI1 ABLIM1 ACAP1 ACAP2 ACBD3 ACP5 ACSL3 ACTB ACTG1 ACTR2 ACTR3 ADAM28 ADD1 ADGRE5 ADRM1 AFF3 AFF4 AFTPH AGPAT5 AHNAK AHSA1 AKAP13 AKAP17A AKAP8L AKAP9 AKIRIN2 ALDOA ALKBH7 ALOX5 ALOX5AP ALYREF AMD1 ANAPC16 ANAPC5 ANKHD1 ANKLE2 ANKRD11 ANKRD12 ANKRD13A ANKRD33B ANKRD37 ANKRD44 ANP32A ANP32B ANP32E ANXA11 ANXA5 ANXA6 AP2S1 AP3B1 AP3S1 APBB1IP APEX1 APH1A APP APPL1 APRT AREG ARF1 ARF4 ARF5 ARF6 ARGLU1 ARHGAP15 ARHGAP17 ARHGAP24 ARHGAP4 ARHGAP45 ARHGAP9 ARHGDIA ARHGDIB ARHGEF1 ARID1B ARID4A ARID4B ARID5B ARIH1 ARIH2 ARL4C ARL6IP1 ARL6IP4 ARL6IP5 ARPC1B ARPC2 ARPC3 ARPC4 ARPC5 ARPC5L ARRDC2 ASH1L ASXL1 ATF3 ATF5 ATF7IP ATG101 ATP1A1 ATP1B3 ATP2A3 ATP2B1 ATP5F1A ATP5F1B ATP5F1D ATP5F1E ATP5IF1 ATP5MC2 ATP5MC3 ATP5ME ATP5MF ATP5MG ATP5MK ATP5PB ATP5PD ATP5PF ATP5PO ATP6V0B ATP6V0C ATP6V0D1 ATP6V0E1 ATP6V1F ATP6V1G1 ATRX AUP1 AURKAIP1 AZIN1 B2M B4GALT1 BACH2 BAG1 BAG3 BANF1 BANK1 BASP1 BAX BAZ1A BAZ2A BBC3 BBX BCAP31 BCAS2 BCAS4 BCL2 BCL2A1 BCL2L11 BCL3 BCLAF1 BIRC3 BLK BLNK BLOC1S1 BOD1L1 BPTF BRD2 BRD4 BRK1 BSG BST2 BTF3 BTG1 BTG2 BTG3 BUB3 BZW1 C1QBP CA2 CACYBP CALHM6 CALM1 CALM2 CALM3 CALR CAMK2D CAND1 CANX CAP1 CAPZA1 CAPZB CASK CAST CBX3 CCDC117 CCDC50 CCDC59 CCDC85B CCDC88A CCDC91 CCND2 CCND3 CCNH CCNI CCNL1 CCR7 CCT2 CCT3 CCT4 CCT5 CCT6A CCT7 CCT8 CD19 CD24 CD27 CD37 CD38 CD40 CD44 CD46 CD47 CD48 CD52 CD53 CD55 CD63 CD69 CD70 CD74 CD79A CD79B CD81 CD82 CD83 CD99 CDC37 CDC40 CDC42 CDC42EP3 CDC42SE1 CDC42SE2 CDK14 CDK17 CDK5RAP3 CDKN1A CDKN1B CDKN2D CDV3 CEBPZ CELF2 CENPC CFL1 CFLAR CGAS CHCHD10 CHCHD2 CHD1 CHD2 CHD7 CHD9 CHI3L2 CHMP1B CHMP4B CHORDC1 CHPT1 CHST11 CIAO2A CIB1 CIRBP CKAP4 CKLF CKS2 CLASRP CLEC17A CLEC2D CLIC1 CLIC4 CLK1 CLTA CMPK1 CMTM6 CNBP CNDP2 CNIH1 CNN2 CNN3 CNOT2 CNP CNPPD1 CNPY3 COBLL1 COMMD6 COPE COQ10B CORO1A COTL1 COX14 COX17 COX4I1 COX5A COX5B COX6A1 COX6B1 COX6C COX7A2 COX7B COX7C COX8A COXFA4 CPNE3 CR2 CREBRF CREM CRIP1 CSDE1 CSK CSNK1A1 CSNK2B CSRNP1 CSTB CTR9 CTSH CTSS CTSZ CUL3 CUTA CXCL16 CXCR4 CXXC5 CYB561A3 CYBA CYBB CYCS CYFIP2 CYLD CYTH1 CYTIP DAD1 DAPP1 DAZAP1 DAZAP2 DBI DCK DCXR DDAH2 DDIT3 DDIT4 DDT DDX17 DDX18 DDX21 DDX24 DDX27 DDX39A DDX39B DDX3X DDX3Y DDX46 DDX5 DDX6 DEDD2 DEF6 DEGS1 DEK DENR DGUOK DHRS7 DHX36 DHX9 DIP2B DNAJA1 DNAJA2 DNAJA4 DNAJB1 DNAJB11 DNAJB2 DNAJB4 DNAJB6 DNAJC15 DNAJC7 DNAJC8 DNM2 DNTTIP2 DOCK8 DOK2 DPP7 DRAM2 DRAP1 DSE DUSP1 DUSP10 DUSP2 DUSP5 DUSP8 DYNLL1 EAF2 ECH1 EDF1 EEF1A1 EEF1B2 EEF1D EEF1G EEF2 EFHD2 EGR1 EIF1 EIF1AX EIF1AY EIF1B EIF2AK3 EIF2S2 EIF2S3 EIF3A EIF3D EIF3E EIF3F EIF3G EIF3H EIF3I EIF3K EIF3L EIF3M EIF4A1 EIF4A2 EIF4A3 EIF4B EIF4G2 EIF4H EIF5 EIF5A EIF5B ELF1 ELL2 ELOB ELOC ELOVL5 EMD EML4 EMP3 ENO1 ENSA ENY2 EPC1 EPN1 ERGIC3 ERH ERO1B ERP29 ERVK3-1 ETNK1 ETS1 ETV6 EVI2B EVL EWSR1 EZR FAM107B FAM3C FAU FBL FBXL14 FBXO33 FBXW11 FCER2 FCGR2B FCHO1 FCHSD2 FCMR FCRL1 FCRL2 FCRL5 FCRLA FDFT1 FGFR1OP2 FKBP4 FKBP8 FNBP1 FNBP4 FOS FOSB FOXN3 FOXP1 FTH1 FTL FUS FXR1 FXYD5 FYRD1 G3BP1 G3BP2 GABARAP GABARAPL1 GABARAPL2 GADD45B GALNT2 GAPDH GCC2 GDI2 GGA2 GGNBP2 GHITM GLA GLIPR1 GLO1 GLS GMFG GNA13 GNAI2 GNAS GNB1 GNB2 GNG2 GNG5 GNG7 GNPTAB GOLGB1 GPBP1 GPCPD1 GPI GPR183 GPS2 GPSM3 GPX4 GRB2 GRINA GRK2 GRN GSPT1 GSTK1 GSTP1 GTF2A2 GTF2B GTF3A GUK1 H1-10 H1-2 H1-4 H2AZ1 H2AZ2 H3-3A H3-3B H4C3 HADHA HAX1 HCLS1 HDAC1 HDAC9 HEBP2 HERPUD1 HIBCH HIF1A HIGD2A HIKESHI HINT1 HLA-A HLA-B HLA-C HLA-DMA HLA-DMB HLA-DPA1 HLA-DPB1 HLA-DQA1 HLA-DQB1 HLA-DRA HLA-DRB1 HLA-E HLA-F HMCES HMGA1 HMGB1 HMGB2 HMGN1 HMGN2 HMGN3 HMOX1 HNRNPA0 HNRNPA1 HNRNPA2B1 HNRNPA3 HNRNPAB HNRNPC HNRNPD HNRNPDL HNRNPF HNRNPH1 HNRNPH3 HNRNPK HNRNPL HNRNPM HNRNPR HNRNPU HNRNPUL1 HOOK2 HOOK3 HP1BP3 HPCAL1 HSD17B11 HSH2D HSP90AA1 HSP90AB1 HSP90B1 HSPA1A HSPA1B HSPA4 HSPA5 HSPA6 HSPA8 HSPA9 HSPB1 HSPD1 HSPE1 HSPH1 HVCN1 ICAM1 ICAM3 ID3 IDI1 IDS IER2 IER5 IFI30 IFITM2 IFNGR1 IFNGR2 IFRD1 IFT57 IGFLR1 IK IKZF1 IL10RA IL16 IL23A IL2RG ILF2 ILF3 INPP5D INSIG1 IQGAP1 IRAG2 IRF1 IRF2BP2 IRF2BPL IRF4 IRF7 IRF8 ISCA1 ISCU ISG20 ITGA4 ITGB1 ITM2B ITPR2 ITSN2 IVNS1ABP JAK1 JAZF1 JCHAIN JMJD1C JMY JPT1 JTB JUN JUNB JUND KAT6B KBTBD8 KDELR1 KDM2A KDM2B KDM4C KDM5A KDM6B KHDRBS1 KLF10 KLF2 KLF3 KLF4 KLF6 KLK3 KLRK1 KMT2A KMT2E KPNA4 KPNB1 KRAS KRR1 KRT10 KRTCAP2 KTN1 LAMTOR4 LAMTOR5 LAPTM4A LAPTM5 LAT2 LBH LCP1 LDHA LDHB LDLRAD4 LGALS1 LIMD2 LITAF LMAN1 LMBRD1 LMNA LNPEP LRIF1 LRRFIP1 LSM14A LSM2 LSM7 LSP1 LSR LTA4H LTB LUC7L2 LY6E LY86 LY9 LYL1 LYN M6PR MACROH2A1 MAGOH MALT1 MAML2 MAN1A1 MAN2B1 MAP1LC3B MAP2K2 MAP2K3 MAP3K2 MAP3K8 MAP4K1 MAP4K4 MAPK1IP1L MAPK8IP3 MAPRE2 MARCKS MARCKSL1 MAT2A MAT2B MAX MBD2 MBNL1 MBNL2 MBOAT7 MBP MCL1 MCM5 MCOLN2 MDFIC MDH1 MEAF6 MED10 MED13L MED29 MEF2A MEF2C METAP2 METTL21A MGAT5 MIDN MIF MKNK2 MLF2 MMADHC MOB1A MOB3A MOB4 MORC3 MORF4L1 MORF4L2 MPC2 MPHOSPH8 MRPL18 MRPL51 MRPL52 MRPL54 MRPS21 MRPS6 MS4A1 MSMB MSN MT-ATP6 MT-ATP8 MT-CO1 MT-CO2 MT-CO3 MT-CYB MT-ND1 MT-ND2 MT-ND3 MT-ND4 MT-ND4L MT-ND5 MT-ND6 MT2A MTCH1 MTDH MTHFD2 MTPN MTSS1 MXD1 MYC MYCBP2 MYH9 MYL12A MYL12B MYL6 MYLIP MYO1E MYO9B MZT2B N4BP2L2 NACA NAMPT NANS NAP1L1 NAPA NASP NCF1 NCF4 NCKAP1L NCOA3 NCOR1 NDFIP1 NDUFA1 NDUFA11 NDUFA12 NDUFA13 NDUFA3 NDUFB11 NDUFB2 NDUFB4 NDUFB6 NDUFB8 NDUFB9 NDUFS5 NDUFV2 NEU1 NFAT5 NFATC1 NFATC2 NFE2L2 NFKB1 NFKB2 NFKBIA NFKBIB NFKBID NFKBIZ NGDN NGLY1 NHERF1 NIBAN3 NIPBL NKRF NKTR NME2 NOL7 NONO NOP10 NOP53 NOP58 NOSIP NPC2 NPM1 NR1H2 NR3C1 NR4A1 NR4A2 NSA2 NSD3 NT5C NUCB1 NUCLEOLIN NUDC NUDT4 NXT1 OAT OAZ1 OCIAD1 OCIAD2 ODC1 OFD1 OGA OPN3 ORAI1 OS9 OSBPL10 OSBPL8 OSER1 OST4 OSTF1 OTUD1 OTULIN OXA1L P2RX5 P4HA1 PA2G4 PABPC1 PABPN1 PAF1 PAFAH1B1 PAIP2 PAK2 PAPOLA PARK7 PARP1 PAX5 PCBP1 PCBP2 PCGF5 PCM1 PCMTD1 PCNP PDCD4 PDCD6IP PDE4B PDE7A PDIA3 PDIA6 PDLIM1 PDS5A PEA15 PEBP1 PELI1 PFDN2 PFDN5 PFN1 PGAM1 PGK1 PHACTR1 PHB2 PHF1 PHF20 PHF20L1 PHF3 PIKFYVE PIM1 PIM3 PKIG PKM PKN1 PLCG2 PLCL2 PLEK PLEKHG1 PLEKHO1 PLIN2 PLK3 PLP2 PMAIP1 PMEPA1 PNISR PNN PNPLA2 PNPLA8 PNRC1 PNRC2 POLD4 POLR1D POLR1F POLR2E POLR2K POLR2L POMP POU2F2 PPA1 PPDPF PPHLN1 PPIA PPIB PPIG PPM1K PPP1CA PPP1CC PPP1R10 PPP1R12A PPP1R15A PPP1R18 PPP1R2 PPP2CA PPP2R1A PPP3CA PPP3CC PPP4R2 PPP4R3A PRDM2 PRDX1 PRDX5 PRDX6 PRELID1 PREX1 PRKAR1A PRKCB PRKCSH PRKD2 PRMT1 PRNP PRPF38B PRPF40A PRPF8 PRR13 PRRC2C PSAP PSIP1 PSMA2 PSMA6 PSMA7 PSMB1 PSMB3 PSMB8 PSMB9 PSMC4 PSMD8 PSME1 PSME2 PTBP1 PTBP3 PTGER4 PTGES3 PTMA PTOV1 PTP4A2 PTPA PTPN1 PTPN2 PTPN6 PTPN7 PTPRC PTPRCAP PWWP3A PXK R3HDM4 RAB11A RAB11B RAB11FIP1 RAB14 RAB21 RAB2A RAB30 RAB4B RAB5C RAB7A RABGAP1L RAC1 RAC2 RACK1 RAD21 RAD23A RALA RALGAPA1 RALGPS2 RALY RAN RAP1A RAP1B RAPGEF1 RARA RASA2 RASGEF1B RASGRP2 RASSF5 RB1 RBBP6 RBBP8 RBIS RBM17 RBM22 RBM23 RBM25 RBM3 RBM38 RBM39 RBM4 RBM42 RBM6 RBM8A RBMS1 RBMX RCN2 RCSD1 RECQL REEP5 REL RELB RERE RESF1 REST REV3L REX1BD RFC1 RGCC RGS10 RGS19 RGS2 RHOA RHOB RHOC RHOF RHOG RHOH RIC1 RILPL2 RIOK3 RIPK2 RIPOR2 RNASEK RNASET2 RNF10 RNF138 RNF19A RNF41 RNMT RNPS1 ROCK1 ROMO1 RPAIN RPL10 RPL10A RPL11 RPL12 RPL13 RPL13A RPL14 RPL15 RPL17 RPL18 RPL18A RPL19 RPL21 RPL22 RPL22L1 RPL23 RPL23A RPL24 RPL26 RPL27 RPL27A RPL28 RPL29 RPL3 RPL30 RPL31 RPL32 RPL34 RPL35 RPL35A RPL36 RPL36A RPL36AL RPL37 RPL37A RPL38 RPL39 RPL4 RPL41 RPL5 RPL6 RPL7 RPL7A RPL8 RPL9 RPLP0 RPLP1 RPLP2 RPS10 RPS11 RPS12 RPS13 RPS14 RPS15 RPS15A RPS16 RPS17 RPS18 RPS19 RPS2 RPS20 RPS21 RPS23 RPS24 RPS25 RPS26 RPS27 RPS27A RPS28 RPS29 RPS3 RPS3A RPS4X RPS4Y1 RPS5 RPS6 RPS7 RPS8 RPS9 RPSA RRAS2 RSBN1L RSF1 RSL1D1 RSL24D1 RSRC2 RSRP1 RTF1 RTN4 RTRAF RUBCNL S100A10 S100A4 S100A6 SAFB SAFB2 SAMSN1 SAP18 SARAF SAT1 SBDS SCAF11 SCAND1 SDCBP SDHD SEC11A SEC11C SEC61B SEC61G SEC62 SEL1L3 SELENOF SELENOH SELENOK SELENOT SELENOW SELL SEMA7A SENP6 SEPTIN1 SEPTIN2 SEPTIN6 SEPTIN7 SEPTIN9 SERBP1 SERF2 SERINC1 SERP1 SERPINB1 SERPINB9 SERPINH1 SERTAD1 SERTAD2 SESN3 SET SF1 SF3A1 SF3A2 SF3B1 SF3B2 SF3B4 SF3B5 SF3B6 SFPQ SFT2D1 SGK1 SH2B2 SH2B3 SH3BGRL SH3BGRL3 SH3BP5 SH3KBP1 SHMT2 SHOC2 SIAH2 SIGIRR SINHCAF SIPA1 SKIL SKP1 SLBP SLC15A4 SLC20A1 SLC25A3 SLC25A32 SLC25A33 SLC25A5 SLC25A6 SLC2A3 SLC38A1 SLC38A2 SLC39A6 SLC3A2 SLC44A2 SLC5A3 SLTM SMAD2 SMAD7 SMAP2 SMARCA5 SMARCB1 SMARCC1 SMC5 SMC6 SMCHD1 SMDT1 SMG1 SMIM14 SMIM26 SMU1 SNAP23 SNN SNRNP70 SNRPB SNRPB2 SNRPD1 SNRPD2 SNRPF SNRPG SNRPN SNU13 SNX2 SNX25 SNX3 SNX5 SNX9 SOCS1 SOD1 SOD2 SON SP100 SP110 SP140 SPATS2L SPCS1 SPCS2 SPEN SPI1 SPIB SPINT2 SPOCK2 SPTAN1 SQSTM1 SRGN SRP14 SRP19 SRPK2 SRPRA SRRM1 SRRM2 SRSF10 SRSF11 SRSF2 SRSF3 SRSF5 SRSF7 SRSF9 SS18L2 SSB SSH2 SSR2 SSR4 ST13 ST6GAL1 STAP1 STARD7 STAT3 STAT6 STAU1 STIP1 STK17A STK17B STK24 STK4 STMN1 STRAP STRBP STX11 STX7 SUB1 SUGT1 SUMO1 SUMO2 SUPT5H SUZ12 SWAP70 SYAP1 SYF2 SYK SYNE2 SYNGR2 SYPL1 SYVN1 TACC1 TAF10 TAF15 TAF1D TAF7 TAGAP TAGLN2 TAMALIN TANK TAOK3 TAPBP TAX1BP1 TBC1D1 TBC1D10C TBCA TBCB TCEA1 TCF25 TCF4 TCL1A TCP1 TDG TECR TENT5A TENT5C TERF2IP TGFB1 TGFBR2 THRAP3 TIAL1 TLE4 TLE5 TLK1 TLN1 TM9SF2 TMA7 TMBIM4 TMBIM6 TMED2 TMED5 TMEM109 TMEM123 TMEM131L TMEM154 TMEM243 TMEM256 TMEM258 TMEM259 TMEM50A TMEM59 TMPO TMSB10 TMSB4X TMX4 TNF TNFAIP3 TNFAIP8 TNFRSF13B TNFSF9 TNIP1 TNRC6B TOMM20 TOMM22 TOMM5 TOMM6 TOMM7 TOP1 TPD52 TPI1 TPM3 TPM4 TPP1 TPR TPT1 TRA2A TRA2B TRAF4 TRAF5 TRAM1 TRAPPC5 TRIM22 TRIM28 TRIM38 TRIR TRMT112 TSC22D3 TSEN34 TSPAN33 TSPYL1 TSPYL2 TSTD1 TTC3 TUBA1A TUBA1B TUBA1C TUBA4A TUBB TUBB4B TUT4 TXN TXNIP TXNL1 TXNL4A U2AF2 UBA2 UBA52 UBALD2 UBB UBC UBE2A UBE2B UBE2D2 UBE2D3 UBE2H UBE2J1 UBE2N UBE2S UBE2V1 UBL5 UBQLN1 UBXN1 UBXN4 UCP2 UFC1 UGCG UQCR10 UQCR11 UQCRB UQCRH UQCRQ URI1 USP12 USP15 USP22 USP34 USPL1 UTRN UVRAG UXT VAMP2 VAPA VASP VCP VDAC2 VIM VOPP1 VPREB3 VPS13C VPS28 VPS29 VPS37B VPS4B WAS WASF2 WASHC4 WBP11 WBP2 WDR1 WDR83OS WEE1 WIPF1 WNK1 WSB1 WTAP XBP1 XPO1 XRCC5 XRCC6 YBX1 YBX3 YME1L1 YPEL3 YPEL5 YTHDC1 YWHAB YWHAG YWHAH YWHAQ YWHAZ YY1 ZBTB20 ZBTB38 ZBTB7A ZC3H12A ZC3H15 ZC3HAV1 ZCCHC7 ZFAND2A ZFAND5 ZFC3H1 ZFP36 ZFP36L1 ZFP36L2 ZNF10 ZNF107 ZNF331 ZNF706 ZNF821
Column: 41467_2022_33780_MOESM3_ESM.xlsx-Table_S50-Table_S50

Genes (1669): AAK1 ABI1 ABI3 ABLIM1 ABRACL ACADVL ACAP1 ACAP2 ACP1 ACTB ACTG1 ACTN4 ACTR2 ACTR3 ADGRE5 ADIPOR1 ADRB2 ADRM1 ADSS2 AFF4 AHNAK AHSA1 AIP AKAP13 AKAP9 AKIRIN1 AKIRIN2 AKNA ALDOA ALG13 ALKBH7 ALOX5AP AMD1 ANAPC11 ANAPC16 ANKHD1 ANKRD10 ANKRD12 ANKRD37 ANKRD44 ANP32A ANP32B ANP32E ANXA1 ANXA11 ANXA2 ANXA2R ANXA5 ANXA6 AOAH AP2M1 AP3S1 APBB1IP APH1A APMAP APOBEC3G APRT ARAP2 AREG ARF1 ARF4 ARF5 ARF6 ARGLU1 ARHGAP15 ARHGAP4 ARHGAP9 ARHGDIA ARHGDIB ARHGEF1 ARID4A ARID4B ARID5A ARID5B ARIH2 ARL4A ARL4C ARL6IP1 ARL6IP4 ARL6IP5 ARMCX3 ARPC1B ARPC2 ARPC3 ARPC4 ARPC5 ARPC5L ARRB2 ATF3 ATF4 ATF7IP ATG12 ATP1A1 ATP1B3 ATP5F1A ATP5F1B ATP5F1C ATP5F1D ATP5F1E ATP5IF1 ATP5MC2 ATP5MC3 ATP5ME ATP5MF ATP5MG ATP5MJ ATP5MK ATP5PB ATP5PD ATP5PF ATP5PO ATP6AP2 ATP6V0B ATP6V0C ATP6V0D1 ATP6V0E1 ATP6V1F ATP6V1G1 ATRAID ATRX AUP1 AURKAIP1 AZIN1 B2M B3GNT2 BAG1 BAG3 BANF1 BATF BAX BAZ1A BBX BCAP31 BCAS2 BCL2 BCL7B BCLAF1 BDP1 BHLHE40 BIN1 BIN2 BIRC3 BLOC1S1 BNIP2 BORCS5 BPTF BRD2 BRK1 BSG BST2 BTF3 BTG1 BTG2 BTG3 BUB3 BUD31 BZW1 C1QBP CACYBP CALCOCO2 CALM1 CALM2 CALM3 CALR CAMK4 CAMLG CANX CAP1 CAPG CAPN2 CAPZA1 CAPZA2 CAPZB CARD16 CASP1 CASP3 CASP4 CAST CBLB CBX3 CCAR1 CCDC107 CCDC59 CCDC85B CCL3 CCL4 CCL4L2 CCL5 CCND2 CCND3 CCNDBP1 CCNH CCNI CCNL1 CCSER2 CCT2 CCT3 CCT4 CCT5 CCT6A CCT7 CCT8 CD164 CD2 CD247 CD27 CD37 CD3D CD3E CD3G CD44 CD46 CD47 CD48 CD52 CD53 CD55 CD58 CD6 CD63 CD69 CD7 CD74 CD81 CD82 CD83 CD8A CD8B CD96 CD99 CDC26 CDC37 CDC42 CDC42EP3 CDC42SE1 CDC42SE2 CDK17 CDK2AP2 CDK5RAP3 CDKN1A CDKN1B CDKN2AIP CDV3 CEBPB CEBPZ CELF2 CEMIP2 CENPC CFL1 CFLAR CGGBP1 CHCHD10 CHCHD2 CHCHD7 CHD1 CHD2 CHIC2 CHMP1B CHORDC1 CHST12 CHURC1 CIAO2B CIB1 CIRBP CIRSR CITED2 CKAP2 CKLF CKS2 CLDND1 CLEC2B CLEC2D CLIC1 CLIC3 CLK1 CLTA CLTB CMC1 CMC2 CMPK1 CMTM3 CMTM6 CNBP CNN2 CNOT2 CNOT6L CNPY3 COMMD6 COMMD7 COPB1 COPE COPS2 COPS9 COQ10B CORO1A CORO1B CORO7 COTL1 COX14 COX17 COX20 COX4I1 COX5A COX5B COX6A1 COX6B1 COX6C COX7A2 COX7A2L COX7B COX7C COX8A COXFA4 CPNE1 CREM CRIP1 CRTAM CRYBG1 CSDE1 CSK CSNK1A1 CSNK1D CSNK2B CSRNP1 CST7 CSTB CTR9 CTSA CTSC CTSD CTSW CUTA CXCR3 CXCR4 CXCR6 CYBA CYCS CYFIP2 CYRIB CYTH1 CYTIP DAD1 DARS1 DAZAP2 DBI DCTN3 DCXR DDIT3 DDIT4 DDOST DDX17 DDX18 DDX21 DDX24 DDX27 DDX39A DDX39B DDX3X DDX3Y DDX46 DDX5 DDX6 DEDD2 DEF6 DEGS1 DEK DENND2D DERL1 DGUOK DHRS7 DHX36 DNAAF2 DNAJA1 DNAJA2 DNAJA4 DNAJB1 DNAJB11 DNAJB14 DNAJB4 DNAJB6 DNAJB9 DNAJC1 DNAJC8 DNTTIP2 DOCK8 DOK2 DPP7 DRAP1 DSTN DUSP1 DUSP2 DUSP4 DUSP5 DUT DYNC1H1 DYNLL1 DYNLRB1 DYNLT3 ECH1 EDF1 EEF1A1 EEF1B2 EEF1D EEF1G EEF2 EGR1 EID1 EIF1 EIF1AX EIF1B EIF2A EIF2S2 EIF2S3 EIF3A EIF3D EIF3E EIF3F EIF3G EIF3H EIF3I EIF3K EIF3L EIF3M EIF4A1 EIF4A2 EIF4A3 EIF4B EIF4E EIF4G2 EIF4H EIF5 EIF5A EIF5B ELF1 ELL2 ELOB ELOC ELOVL5 EMB EMC4 EMC7 EMD EML4 EMP3 ENO1 ENSA ENY2 EPC1 ERCC5 ERGIC3 ERH ERN1 ERP29 ERVK3-1 ETF1 ETS1 ETV3 EVI2A EVI2B EVL EWSR1 EZR FABP5 FAM107B FAM133B FAM177A1 FAU FBL FBXO7 FCMR FDFT1 FERMT3 FGFR1OP2 FIP1L1 FIS1 FKBP11 FKBP1A FKBP4 FKBP5 FKBP8 FLNA FNBP1 FNBP4 FOS FOSB FOSL2 FOXP1 FTH1 FTL FUNDC2 FUS FXR1 FXYD5 FYB1 FYN FYRD1 G3BP1 G3BP2 GABARAP GABARAPL1 GABARAPL2 GADD45A GADD45B GADD45GIP1 GAPDH GATA3 GBP2 GBP5 GCC2 GDI2 GGNBP2 GHITM GIMAP1 GIMAP4 GIMAP5 GIMAP7 GLA GLIPR1 GLIPR2 GLUD1 GLUL GMFG GNAI2 GNAI3 GNAS GNB2 GNG2 GNG5 GNLY GOLGA4 GOLGB1 GPBP1 GPI GPR171 GPR174 GPR183 GPR65 GPS2 GPSM3 GPX4 GRB2 GRPEL1 GSPT1 GSTK1 GSTP1 GTF2A2 GTF2B GTF3A GTF3C6 GUK1 GYG1 GYPC GZMA GZMB GZMH GZMK GZMM H1-10 H1-2 H2AC19 H2AJ H2AX H2AZ1 H2AZ2 H3-3A H3-3B H4C3 HADHA HAX1 HBP1 HCLS1 HCST HDAC1 HERPUD1 HERPUD2 HEXIM1 HIF1A HIGD2A HIKESHI HINT1 HLA-A HLA-B HLA-C HLA-DPA1 HLA-DPB1 HLA-DRB1 HLA-E HLA-F HM13 HMGB1 HMGB2 HMGN1 HMGN2 HMGN3 HMGN4 HMOX2 HNRNPA0 HNRNPA1 HNRNPA2B1 HNRNPA3 HNRNPAB HNRNPC HNRNPD HNRNPDL HNRNPF HNRNPH1 HNRNPH2 HNRNPH3 HNRNPK HNRNPL HNRNPLL HNRNPM HNRNPR HNRNPU HNRNPUL1 HOPX HP1BP3 HSD17B11 HSP90AA1 HSP90AB1 HSP90B1 HSPA1A HSPA1B HSPA4 HSPA5 HSPA6 HSPA8 HSPA9 HSPB1 HSPD1 HSPE1 HSPH1 ICAM3 ICOS ID2 ID3 IDH2 IDI1 IDS IER2 IER5 IFI16 IFI27L2 IFITM1 IFITM2 IFNG IFNGR1 IFRD1 IGBP1 IK IKZF1 IKZF3 IL10RA IL16 IL2RB IL2RG IL32 IL7R ILF2 ILF3 IMP3 IMPDH2 INSIG1 IPCEF1 IQGAP1 IRF1 IRF2 IRF7 ISCA1 ISCU ISG15 ISG20 ISG20L2 ITGA4 ITGAE ITGB1 ITGB2 ITGB7 ITK ITM2A ITM2B ITM2C ITSN2 IVNS1ABP JAK1 JAML JMJD1C JMJD6 JPT1 JTB JUN JUNB JUND KCNA3 KDELR1 KDM2A KDM6B KHDRBS1 KIF2A KIF5B KLF10 KLF2 KLF6 KLRB1 KLRC1 KLRC4 KLRD1 KLRK1 KMT2E KPNA2 KPNB1 KRAS KRT10 KRTCAP2 KTN1 LAG3 LAMP1 LAMTOR4 LAMTOR5 LAPTM4A LAPTM5 LAT LBH LCK LCP1 LCP2 LDHA LDHB LDLRAD4 LEPROTL1 LGALS1 LGALS3 LIMD2 LIME1 LITAF LMAN1 LMAN2 LMBRD1 LMNA LPXN LRIF1 LRRFIP1 LSM14A LSM2 LSM7 LSM8 LSP1 LTB LUC7L2 LUC7L3 LY6E LY9 LYAR LYST M6PR MACF1 MAF1 MAFF MAGED2 MAGOH MAP1LC3B MAP3K8 MAPK1IP1L MAPRE1 MAPRE2 MARCKSL1 MAT2A MAT2B MATK MAX MBNL1 MBP MCL1 MDH1 MDH2 MEAF6 MED10 MED29 MED30 METTL26 METTL9 MGAT4A MGST3 MICOS10 MIDN MIER1 MIF MKNK2 MLF2 MMADHC MOB1A MOB4 MORF4L1 MORF4L2 MPC2 MPHOSPH8 MPZL3 MRFAP1 MRFAP1L1 MRPL10 MRPL18 MRPL20 MRPL33 MRPL41 MRPL47 MRPL51 MRPL52 MRPL54 MRPL57 MRPS21 MRPS6 MSN MT-ATP6 MT-ATP8 MT-CO1 MT-CO2 MT-CO3 MT-CYB MT-ND1 MT-ND2 MT-ND3 MT-ND4 MT-ND4L MT-ND5 MT-ND6 MT1F MT1X MT2A MTCH1 MTDH MTHFD2 MXD1 MYADM MYCBP2 MYH9 MYL12A MYL12B MYL6 MYLIP MZT2A MZT2B N4BP2L2 NAA10 NAA38 NAA50 NACA NAF1 NAMPT NAP1L1 NAP1L4 NAPA NASP NCF1 NCOR1 NCOR2 NDFIP1 NDUFA1 NDUFA11 NDUFA12 NDUFA13 NDUFA2 NDUFA3 NDUFA5 NDUFA6 NDUFAB1 NDUFB1 NDUFB10 NDUFB11 NDUFB2 NDUFB4 NDUFB6 NDUFB8 NDUFB9 NDUFC2 NDUFS5 NDUFS6 NDUFS7 NDUFS8 NDUFV1 NDUFV2 NEDD8 NEDD9 NEU1 NFATC2 NFE2L2 NFKB1 NFKBIA NFKBIZ NGRN NHERF1 NIPBL NKG7 NKRF NKTR NME2 NME3 NMRK1 NOL7 NONO NOP10 NOP53 NOP56 NOP58 NPM1 NR1H2 NR3C1 NR4A1 NR4A2 NR4A3 NRBP1 NSA2 NSD3 NSMCE3 NUCB1 NUCB2 NUCKS1 NUCLEOLIN NUDC NUDT4 NXT1 OASL OAT OAZ1 OCIAD1 OCIAD2 ODC1 ODF2L OFD1 OGA OPTN OSBPL8 OSER1 OST4 OSTC OSTF1 OTUB1 OXNAD1 P2RY10 P4HB PA2G4 PABPC1 PAF1 PAFAH1B1 PAIP2 PAK2 PAPOLA PARK7 PARP8 PARVG PAXX PBXIP1 PCBP1 PCBP2 PCF11 PCM1 PCMT1 PCNP PDCD1 PDCD4 PDCD6 PDCL3 PDE4B PDE4D PDIA3 PDIA6 PEBP1 PER1 PERP PET100 PFDN2 PFDN5 PFKFB3 PFN1 PGAM1 PGK1 PHB2 PHF1 PHF20 PHF20L1 PHF3 PHIP PHLDA1 PIK3IP1 PIK3R1 PIM1 PIM2 PIM3 PIN1 PITHD1 PITPNC1 PKM PLAAT3 PLAAT4 PLIN2 PLK3 PLP2 PMAIP1 PNISR PNN PNP PNPLA2 PNPLA8 PNRC1 PNRC2 POLD4 POLR1D POLR2A POLR2E POLR2G POLR2K POLR2L POLR3GL POMP PPA1 PPCS PPDPF PPIA PPIB PPIG PPIL4 PPM1G PPM1K PPP1CA PPP1CB PPP1CC PPP1R10 PPP1R11 PPP1R12A PPP1R15A PPP1R18 PPP1R2 PPP2CA PPP2R1A PPP2R2A PPP2R5C PPP3CC PPP4C PPP4R2 PRDM1 PRDX1 PRDX5 PRDX6 PRELID1 PRF1 PRKACB PRKAR1A PRKCH PRMT2 PRMT9 PRNP PRP4K PRPF38B PRPF40A PRR13 PRRC2C PSAP PSIP1 PSMA1 PSMA2 PSMA3 PSMA5 PSMA6 PSMA7 PSMB1 PSMB10 PSMB2 PSMB3 PSMB6 PSMB8 PSMB9 PSMC5 PSMC6 PSMD13 PSMD6 PSMD7 PSMD8 PSME1 PSME2 PSTPIP1 PTBP1 PTBP3 PTGER4 PTGES3 PTMA PTP4A2 PTPN1 PTPN2 PTPN22 PTPN4 PTPN7 PTPRC PTPRCAP PTTG1 PUF60 PYHIN1 PYURF RAB11A RAB11B RAB14 RAB1A RAB1B RAB27A RAB2A RAB5C RAB5IF RAB7A RAB8A RAB8B RABAC1 RABGAP1L RABGGTB RAC1 RAC2 RACK1 RAD21 RAD23A RALGAPA1 RALY RAN RANBP2 RAP1A RAP1B RASA2 RASAL3 RASGEF1B RASSF1 RASSF5 RBBP6 RBIS RBL2 RBM17 RBM22 RBM25 RBM3 RBM38 RBM39 RBM4 RBM42 RBM8A RBMS1 RBMX RBPJ RBX1 RCAN3 RCSD1 REEP5 REL RELB RESF1 REX1BD RGCC RGS1 RGS10 RGS16 RGS2 RHBDD2 RHEB RHOA RHOB RHOC RHOF RHOG RHOH RILPL2 RIOK3 RLF RNASEK RNASET2 RNF10 RNF114 RNF138 RNF139 RNF149 RNF166 RNF167 RNF181 RNF187 RNF19A RNF213 RNF7 RNH1 RNPS1 ROCK1 ROMO1 RORA RPL10 RPL10A RPL11 RPL12 RPL13 RPL13A RPL14 RPL15 RPL17 RPL18 RPL18A RPL19 RPL21 RPL22 RPL22L1 RPL23 RPL23A RPL24 RPL26 RPL27 RPL27A RPL28 RPL29 RPL3 RPL30 RPL31 RPL32 RPL34 RPL35 RPL35A RPL36 RPL36A RPL36AL RPL37 RPL37A RPL38 RPL39 RPL4 RPL41 RPL5 RPL6 RPL7 RPL7A RPL8 RPL9 RPLP0 RPLP1 RPLP2 RPN1 RPN2 RPP21 RPS10 RPS11 RPS12 RPS13 RPS14 RPS15 RPS15A RPS16 RPS17 RPS18 RPS19 RPS19BP1 RPS2 RPS20 RPS21 RPS23 RPS24 RPS25 RPS26 RPS27 RPS27A RPS27L RPS28 RPS29 RPS3 RPS3A RPS4X RPS4Y1 RPS5 RPS6 RPS7 RPS8 RPS9 RPSA RSBN1 RSF1 RSL1D1 RSL24D1 RSRC2 RSRP1 RTF1 RTN4 RTRAF RUNX3 RWDD1 S100A10 S100A11 S100A4 S100A6 SAFB SAFB2 SAMD3 SAMSN1 SAP18 SAR1A SARAF SASH3 SAT1 SBDS SC5D SCAF11 SCAMP2 SCAND1 SCML4 SCP2 SDCBP SDF4 SDHAF2 SDHC SDHD SEC11A SEC11C SEC61B SEC61G SEC62 SELENOF SELENOH SELENOK SELENOM SELENOT SELENOW SELPLG SEM1 SEMA4D SEPTIN1 SEPTIN2 SEPTIN6 SEPTIN7 SEPTIN9 SERBP1 SERF2 SERINC1 SERINC3 SERP1 SERPINB1 SERPINB9 SERPINH1 SERTAD1 SET SF1 SF3A1 SF3A2 SF3B1 SF3B2 SF3B4 SF3B5 SF3B6 SFPQ SH2D1A SH2D2A SH3BGRL SH3BGRL3 SH3GLB1 SH3KBP1 SHFL SHISA5 SIAH2 SIGIRR SIT1 SIVA1 SKAP1 SKIL SKP1 SLA SLA2 SLBP SLC1A5 SLC20A1 SLC25A3 SLC25A5 SLC25A6 SLC2A3 SLC38A1 SLC38A2 SLC3A2 SLC75A1 SLC7A5 SLIRP SLTM SMAD7 SMAP2 SMARCA5 SMCHD1 SMDT1 SMIM26 SMNDC1 SNRNP70 SNRPA1 SNRPB SNRPB2 SNRPD1 SNRPD2 SNRPD3 SNRPF SNRPG SNRPN SNU13 SNX3 SNX6 SOCS1 SOD1 SOD2 SON SP100 SP110 SP140 SPCS1 SPCS2 SPCS3 SPN SPOCK2 SPRY1 SPSB3 SPTAN1 SPTY2D1 SQSTM1 SRGN SRI SRP14 SRP19 SRP54 SRP9 SRPRA SRRM1 SRRM2 SRRT SRSF10 SRSF11 SRSF2 SRSF3 SRSF4 SRSF5 SRSF7 SRSF9 SS18L2 SSB SSBP1 SSR1 SSR2 SSR3 SSR4 SSU72 ST13 ST3GAL1 STARD7 STAT3 STAT4 STAU1 STIP1 STK17A STK17B STK4 STMN1 STMP1 STOM STRAP STUB1 SUB1 SUGT1 SUMO1 SUMO2 SUN2 SUPT4H1 SURF4 SYAP1 SYF2 SYNE2 SYNGR2 SYNRG SYTL3 TAF15 TAF1D TAF7 TAGAP TAGLN2 TALDO1 TANK TAP1 TAPBP TAX1BP1 TBC1D10C TBCA TBCB TBCC TBX21 TC2N TCEA1 TCF25 TCIRG1 TCP1 TECR TENT5C TERF2IP TGFB1 TGFBR2 THEMIS THRAP3 TIAL1 TIGIT TINF2 TIPARP TLE5 TLN1 TM2D3 TMA7 TMBIM4 TMBIM6 TMC6 TMCO1 TMED10 TMED2 TMED5 TMED9 TMEM14B TMEM14C TMEM219 TMEM230 TMEM256 TMEM258 TMEM50A TMEM59 TMF1 TMOD3 TMSB10 TMSB4X TMX4 TNF TNFAIP3 TNFAIP8 TNFRSF14 TNFRSF1B TNFSF14 TNFSF9 TOB1 TOMM20 TOMM22 TOMM5 TOMM6 TOMM7 TOP1 TOR1AIP1 TPI1 TPM3 TPM4 TPR TPT1 TRA2A TRA2B TRABD TRAF3IP3 TRAM1 TRAPPC1 TRIM22 TRIR TRMT112 TSC22D2 TSC22D3 TSEN54 TSPO TSPYL1 TSPYL2 TSTD1 TTC39C TUBA1A TUBA1B TUBA1C TUBA4A TUBB TUBB2A TUBB4B TUFM TUT4 TXN TXNIP TXNL1 U2SURP UAP1 UBA52 UBAC2 UBB UBC UBE2A UBE2B UBE2D2 UBE2D3 UBE2I UBE2J1 UBE2L3 UBE2L6 UBE2N UBE2S UBE2V1 UBL5 UBXN1 UBXN4 UCP2 UFC1 UFM1 UGP2 UPP1 UQCR10 UQCR11 UQCRB UQCRC2 UQCRFS1 UQCRH UQCRQ USP15 USP16 USP36 UTRN UXT VAMP2 VAMP8 VAPA VASP VCP VDAC1 VDAC2 VDAC3 VIM VPS13C VPS26A VPS28 VPS29 VPS37B VSIR WAS WBP11 WBP2 WDR1 WDR33 WDR74 WDR83OS WIPF1 WNK1 WSB1 WTAP XBP1 XCL1 XCL2 XRCC5 XRCC6 YBX1 YIPF5 YME1L1 YPEL5 YTHDC1 YTHDF2 YWHAB YWHAE YWHAH YWHAQ YWHAZ YY1 ZAP70 ZC3H12A ZC3H15 ZC3HAV1 ZEB2 ZFAND2A ZFAND5 ZFP36 ZFP36L1 ZFP36L2 ZNF10 ZNF207 ZNF331 ZNF394 ZNF683 ZNF706 ZRANB2 ZYX
Column: 41467_2022_33780_MOESM3_ESM.xlsx-Table_S51-Table_S51

Paper: PMC9562361 (part 5 of 9)
